Source: Rummagene, which extracts columns of genes from supplementary tables. Genes are given as human symbols even where the study used another organism, and not in the table's order.

Genes (1737): AAR2, ABHD13, ABHD17C, ABI3BP, ABL2, ABRAXAS2, ACOT12, ACOX3, ACSL4, ACSS2, ACTB, ACTR3, ACVR1C, ACVR2B, ADAM12, ADAM17, ADAMTS1, ADAMTS2, ADAMTS5, ADAMTS9, ADARB1, ADCY9, ADD3, ADH5, ADIPOR2, ADK, ADM, ADNP2, ADO, ADSS2, AEN, AFAP1, AFF4, AFTPH, AGAP1, AGGF1, AGO1, AGO3, AGO4, AGPAT3, AGRN, AHCTF1, AHNAK, AIRIM, AJUBA, AK3, AK6, AKAP12, AKAP9, AKIRIN1, AKIRIN2, AKNA, AKT3, ALDH1A1, ALDH9A1, ALG10B, AMD1, AMMECR1, AMOT, AMOTL2, ANGEL2, ANGPT2, ANKFY1, ANKIB1, ANKLE2, ANKRD1, ANKRD10, ANKRD13C, ANKRD44, ANKRD50, ANKRD52, ANO6, ANP32A, ANP32E, AP1M1, AP1S3, AP2B1, AP3B1, AP3D1, AP3S1, APAF1, APC, APEX2, APLP2, AQR, ARCN1, AREL1, ARF3, ARF6, ARFGEF3, ARFIP1, ARHGAP11A, ARHGAP11B, ARHGAP12, ARHGAP17, ARHGAP18, ARHGAP35, ARHGEF15, ARHGEF28, ARID1B, ARID4B, ARIH1, ARL2BP, ARL4A, ARL4D, ARL5B, ARL6IP1, ARL6IP6, ARL8B, ARNT, ARPC1B, ARPP19, ARRB2, ARRDC3, ARSJ, ARV1, ASH1L, ASPNAT, ASXL1, ASXL2, ATAD1, ATAD2B, ATF7IP2, ATG10, ATG2B, ATL2, ATL3, ATM, ATOSA, ATP1B1, ATP2A2, ATP2B1, ATP5F1A, ATP5F1B, ATP6AP2, ATP6V0E1, ATP6V0E2, ATP6V1C1, ATP8A1, ATP8B1, ATP8B2, ATP9A, ATRN, ATXN1, ATXN3, AVEN, AVL9, AZIN1, B3GNT2, B4GALT1, B4GALT5, BACE2, BACH1, BACH2, BAG2, BARD1, BAZ2A, BBLN, BBS7, BCAP29, BCAT1, BCL2, BCL2L11, BCL2L2, BCL7A, BCL9L, BCLAF3, BEND3, BEND4, BHLHE40, BICRAL, BIRC5, BIRC6, BLCAP, BLMH, BLOC1S2, BLOC1S6, BLTP1, BLTP2, BMI1, BMPR2, BNIP2, BNIP3L, BPGM, BPNT2, BPTF, BRCA1, BRD1, BRD10, BRIX1, BRMS1L, BRWD1, BTBD3, BTBD7, BTG1, BTG3, BUB3, C18orf21, C19orf12, C1QTNF9, C1orf52, C2CD2, C2CD5, C2orf69, C5, C5orf24, C6orf62, C6orf89, C8A, C8orf33, CA12, CACNB4, CADM1, CALCRL, CALD1, CALM1, CALM2, CALM3, CALR, CAMK2N1, CAMK4, CAMSAP2, CAMTA2, CAND1, CAP1, CAPRIN2, CARD10, CARM1, CARS1, CBX3, CBX4, CBX5, CCDC14, CCDC32, CCDC50, CCDC6, CCDC82, CCN1, CCN2, CCNB1, CCNC, CCND1, CCNE1, CCNG1, CCNG2, CCNI, CCNJ, CCNL2, CCNT2, CCNY, CCP110, CCR6, CCSAP, CCT3, CCT6A, CCT7, CD164, CD200R1, CD2AP, CD4, CD46, CD59, CD93, CD96, CDADC1, CDC27, CDC42SE2, CDC50A, CDC5L, CDCA4, CDIPT, CDK17, CDKN1B, CDKN2AIP, CDKN3, CDON, CDV3, CDX2, CEBPA, CEBPG, CELF1, CELSR2, CEMIP, CENPF, CENPI, CENPO, CEP120, CEP135, CEP15, CEP350, CEP41, CEP55, CEP57, CEP97, CFI, CFL1, CHCHD1, CHD1, CHD2, CHD7, CHL1, CHPF2, CHRFAM7A, CHRM3, CHRNA7, CHTF8, CHUK, CISH, CITED2, CKAP5, CKS2, CLASP1, CLASP2, CLCC1, CLEC16A, CLINT1, CLIP1, CLSTN1, CLTC, CMC2, CNEP1R1, CNIH1, CNOT1, CNOT4, CNOT6L, CNPPD1, COASY, COG3, COL12A1, COL1A1, COL27A1, COL5A1, COLGALT1, COPA, COPB1, COPS2, COPS7B, COQ8A, COX7A2L, CPD, CPEB4, CPNE3, CPOX, CPSF6, CPT1A, CREB1, CREBRF, CREBZF, CRIM1, CRKL, CRYBG3, CSE1L, CSNK1A1, CSRNP1, CST5, CTC1, CTCF, CTDSP2, CTDSPL, CTDSPL2, CTNNB1, CTSC, CTSD, CUL4B, CUL5, CYP1B1, CYRIB, DAPK1, DBNL, DCAF16, DCAF17, DCP1A, DCP2, DCPH1, DCST1, DDAH1, DDHD1, DDI2, DDIT4, DDX17, DDX21, DDX27, DDX39B, DDX3X, DDX3Y, DDX5, DDX6, DEGS1, DEK, DENND5B, DENR, DERL2, DGCR2, DGUOK, DHRS7, DHX15, DHX33, DICER1, DIP2B, DIP2C, DIS3, DKC1, DMWD, DMXL2, DNAJA2, DNAJA4, DNAJC13, DNAJC6, DNAJC7, DNMT3A, DOCK1, DOCK10, DORIP1, DRC9, DROSHA, DSC3, DSG2, DST, DTD2, DUSP11, DUSP4, DUSP5, DUSP6, DVL2, DYNC1H1, DYNC1LI2, DYNLRB1, DYRK2, E2F5, E2F7, EAF1, EAPP, EDEM3, EEIG1, EFR3A, EGFR, EGR3, EIF1, EIF1AX, EIF2AK3, EIF2S1, EIF3F, EIF3I, EIF3L, EIF4A2, EIF4EBP2, EIF4ENIF1, EIF5, EIF5B, ELAVL1, ELAVL2, ELF2, ELOA, ELOC, ELOVL6, EMSY, ENAH, ENO1, ENTPD6, ENY2, EP300, EPB41, EPB41L3, EPC1, EPC2, EPDR1, EPHA5, EPN2, ERG, ERGIC2, ERO1B, ESRP2, ETF1, ETFRF1, ETNK1, ETS1, ETV6, EWSR1, EXOC8, EYA3, EYA4, F2R, FAM135A, FAM168B, FAM169A, FAM171A1, FAM222B, FAM234B, FAM47B, FAM47E-STBD1, FAM91A1, FAR1, FARP2, FASTKD5, FAT1, FBL, FBN1, FBXL3, FBXL7, FBXO11, FBXO21, FBXO28, FBXO30, FBXO33, FBXO34, FBXO45, FDX2, FEM1B, FERMT1, FHIP1B, FHIP2A, FHL2, FIGN, FKBP10, FKBP14, FKBP1A, FKBP4, FKBP7, FLNB, FLT1, FMC1-LUC7L2, FNDC3A, FNDC3B, FOS, FOXB1, FOXJ3, FOXK1, FOXK2, FOXP1, FRA10AC1, FRK, FRMD6, FRS2, FSAF1, FSIP1, FSTL1, FURIN, FUS, FXYD6, G3BP1, G3BP2, GABBR2, GADD45G, GAN, GANAB, GAPVD1, GASK1B, GATA6, GATAD2B, GATC, GBA2, GCNT1, GCNT2, GDI1, GDI2, GDPGP1, GFM1, GFPT1, GGCT, GGNBP2, GGPS1, GHITM, GIGYF1, GLCCI1, GLS, GLYCTK, GLYR1, GNA12, GNA13, GNAI2, GNAI3, GNB1, GNB4, GNPNAT1, GOLGA4, GOLGA6L4, GOLPH3, GPAA1, GPBP1L1, GPCPD1, GPR137B, GPR157, GPR183, GPR75-ASB3, GPR78, GPR83, GPRASP3, GPRIN3, GRB2, GREB1L, GRK2, GRPEL1, GSDMD, GSE1, GSKIP, GSPT1, GSTCD, GSTM2, GTF2A1, GTPBP2, GTSE1, GXYLT1, H1-0, H2AJ, H3-3A, H3-3B, H3C4, HACD3, HAPSTR1, HAS2, HASPIN, HDAC6, HDIP1, HECA, HECTD1, HECTD2, HEG1, HELLS, HELZ, HERC3, HERPUD1, HEXIM1, HEY2, HIGD2A, HILPDA, HIPK1, HIPK2, HIPK3, HK1, HK2, HLA-DQA2, HLCS, HMBS, HMGA2, HMGB2, HMGB3, HMGCR, HMGCS1, HNRNPA2B1, HNRNPAB, HNRNPDL, HNRNPF, HNRNPH3, HNRNPR, HNRNPU, HOOK3, HOXA10, HOXA11, HRAS, HSD17B3, HSDL1, HSP90AA1, HSP90B1, HSPA13, HSPA14, HSPA1B, HSPA5, HSPA8, HUWE1, HYCC2, IBTK, ICE2, ICMT, ID4, IDI1, IDS, IFFO2, IFT38, IGF1R, IGF2BP1, IGF2BP3, IGFBP4, IGFBP7, IGSF3, IKBIP, IL1A, IL2RB, ILF3, ILRUN, IMMP2L, INCENP, INIP, INO80D, INPP1, INSIG1, INTS6, IPO13, IPO5, IPO7, IRF8, IRS2, ISCA1, ITCH, ITGA2, ITGB1, IVD, IWS1, JARID2, JAZF1, JCAD, JMJD1C, JRK, JUN, JUNB, KAT2B, KAT6A, KBTBD2, KBTBD3, KBTBD7, KCNQ5, KCTD2, KCTD20, KCTD3, KDELR2, KDM5A, KHSRP, KIF1B, KIF2C, KIF3A, KLF15, KLF3, KLF6, KLHL11, KLHL12, KLHL15, KLHL42, KLHL5, KLRC4, KMT2A, KMT2C, KMT2D, KMT5A, KNTC1, KPNA1, KPNA4, KPNA6, KPNB1, KRAS, KRIT1, KSR2, KTN1, L1CAM, LAMA3, LAMC1, LAPTM4B, LARGE1, LARP4, LARP4B, LARS1, LATS1, LBR, LCLAT1, LCMT1, LCP1, LDLRAP1, LEMD3, LETM1, LFNG, LGALSL, LHFPL2, LIF, LIFR, LIN28B, LIN54, LIN7C, LITAF, LMO2, LNPEP, LONRF1, LONRF2, LPAR1, LPCAT1, LPGAT1, LPP, LRCH2, LRIG2, LRP6, LRRC17, LRRC58, LRRC8C, LRRC8D, LRRN3, LSG1, LSS, LTAP1, LYPLA1, LYRM1, LYSMD3, MACIR, MACROH2A1, MADD, MAGED1, MAP1B, MAP2K1, MAP3K10, MAP3K13, MAP3K2, MAP3K20, MAP3K21, MAP3K3, MAP3K5, MAP3K8, MAP4K3, MAP4K4, MAP7, MAPK1, MAPK1IP1L, MAPK3, MAPK6, MARCKSL1, MARK1, MARK2, MAT2A, MAZ, MBD3, MBD4, MBD6, MBNL1, MBOAT2, MCCC2, MCFD2, MCL1, MCTP1, MCUR1, MDH2, MDM4, MED13, MED26, MERTK, MEST, MET, METAP1, METTL2A, MEX3C, MFAP3, MFHAS1, MFSD6, MFSD8, MGA, MGAT2, MGAT5, MIB1, MICAL3, MIDEAS, MIDN, MIER3, MIF, MIGA1, MIGA2, MINDY2, MINK1, MIOS, MKLN1, MKNK2, MLEC, MLH3, MMP14, MMRN1, MNDA, MOB1A, MOB1B, MOB3B, MORF4L2, MOSPD2, MPHOSPH6, MRPL34, MRPS14, MRPS18B, MRPS23, MRPS5, MSANTD4, MSH2, MSI2, MT-ND2, MTA1, MTCH2, MTCL1, MTCL2, MTF2, MTHFD1L, MTMR12, MTMR3, MTMR9, MTPN, MTR, MTRR, MTX2, MTX3, MYBL1, MYCBP2, MYH10, MYNN, MYO10, MYO9A, N4BP2, N4BP2L2, NAA20, NAA25, NAA30, NAA50, NAB1, NACC1, NACC2, NANS, NAP1L1, NBN, NCALD, NCAPG, NCKAP1, NCOA2, NCOA3, NCOA6, NCOR1, NCS1, NDC1, NDUFAB1, NDUFS5, NECAP1, NEK7, NEMP1, NEO1, NETO2, NF1, NFE2L1, NFIA, NFIB, NFYB, NFYC, NHERF1, NHLRC3, NIF3L1, NIN, NIPA1, NIPA2, NIPBL, NKRF, NKX3-2, NLK, NME6, NMRK2, NOL4, NOTCH1, NOTCH2, NPTN, NR2C2, NR3C1, NR4A2, NR6A1, NRAS, NRP1, NSD1, NSD2, NUAK2, NUB1, NUCKS1, NUDT12, NUDT19, NUDT21, NUMB, NUP153, NUP188, NUP43, NUP50, NUP58, OAZ1, OCA2, OGDH, OGT, ONECUT2, OR11A1, ORAI1, ORC6, OSBPL1A, OSBPL3, OSBPL8, OSGIN2, OTUD1, OTUD4, OTUD6B, OTX2, P2RY1, PABIR2, PABPC1, PAFAH1B2, PAK5, PALM2AKAP2, PALS1, PAM, PANK1, PANK3, PARD6B, PATZ1, PAWR, PCBP1, PCBP2, PCDHB8, PCGF2, PCGF5, PCLAF, PCNX1, PCYOX1, PDCD4, PDCD6, PDE4DIP, PDE8B, PDIA6, PDPK1, PDS5B, PEAK1, PEAR1, PEG10, PELI1, PER2, PERP, PFKFB2, PFN2, PGAP1, PGD, PGK1, PGR, PHF10, PHF3, PHOX2A, PHPT1, PHTF2, PHYH, PIAS2, PIBF1, PIK3CB, PIK3R1, PIK3R3, PIM3, PIP4K2A, PIP4K2B, PITPNB, PKD2, PKIA, PKN2, PKNOX1, PLA2G4C, PLAG1, PLAU, PLCL2, PLEC, PLEKHA1, PLEKHA8, PLEKHB2, PLEKHJ1, PLPBP, PLPP3, PLS3, PLXDC2, PMAIP1, PMPCB, PNISR, PNMA1, PNPT1, PNRC2, POC1B-GALNT4, POGZ, POLR1D, POLR1F, POLR2A, POLR2B, POLR2K, POPDC1, POSTN, PPA1, PPARA, PPM1A, PPP1CB, PPP1CC, PPP1R15B, PPP1R3B, PPP1R3D, PPP1R9A, PPP2CA, PPP2R3A, PPP2R5C, PPP2R5E, PPP3R1, PPP4R2, PPP6C, PPTC7, PRAP1, PRCC, PRCP, PRDM1, PRDX3, PRDX6, PRELID1, PRKCD, PRKCE, PRKDC, PRLR, PROX1, PRPF39, PRPF8, PRR3, PRR4, PRR5L, PRRC2B, PRTG, PSAP, PSD3, PSKH1, PSMA4, PSMD3, PSMD8, PTBP2, PTBP3, PTCD1, PTEN, PTGFRN, PTGS2, PTK2, PTP4A1, PTPN11, PTPN13, PTPN22, PTPN4, PTPRZ1, PUDP, PUM1, PUM2, PURB, QKI, RAB1A, RAB23, RAB2B, RAB3GAP1, RAB5A, RAB8B, RAB9A, RABGAP1, RAD1, RAD18, RAD23B, RAI14, RALA, RALBP1, RALGAPB, RAN, RANBP2, RASA1, RASL10B, RASSF6, RB1, RBAK, RBBP7, RBL2, RBM15, RBM26, RBM27, RBM38, RBM39, RBM4, RBM6, RBMS1, RBPJ, RC3H1, RC3H2, RCOR1, RCOR3, RESF1, REST, RFC2, RFC3, RFFL, RHBDD1, RHOB, RICTOR, RIF1, RIMKLB, RIMOC1, RIOX1, RIT1, RLF, RLIM, RMND5A, RNF103, RNF146, RNF150, RNF187, RNF217, RNF220, RNF24, RNF34, RNMT, RO60, ROPN1L, RORA, RORB, RPL13A, RPL14, RPL15, RPLP0, RPLP1, RPN2, RPRD1A, RPS14, RPS8, RRAGD, RRM2B, RRP1B, RSBN1L, RSF1, RSL1D1, RSPRY1, RTEL1, RTN4, RUFY2, S100A1, S100A13, S1PR1, SACS, SAMD8, SAMD9, SAMSN1, SATB2, SAV1, SBNO1, SCAF11, SCAMP2, SCD, SCML1, SCN8A, SDAD1, SEC16A, SEC22A, SEC23A, SEC23B, SEC24A, SEC24C, SEC31A, SEL1L, SELENOI, SELENOK, SEMA3C, SEMA7A, SENP3, SERPINE1, SERTAD2, SERTM1, SESN1, SESN3, SETD5, SETD7, SF3B3, SFT2D1, SFT2D2, SFXN1, SFXN3, SFXN4, SGMS2, SH2B3, SH3BGRL, SH3D19, SH3GLB1, SHROOM3, SIK2, SIK3, SIL1, SIN3A, SIN3B, SIPA1L1, SIRT1, SIX6, SKA2, SKA3, SKIC3, SLAIN2, SLC11A2, SLC16A3, SLC19A2, SLC20A1, SLC20A2, SLC22A15, SLC22A23, SLC25A25, SLC25A30, SLC25A32, SLC25A36, SLC2A3, SLC30A6, SLC31A1, SLC35A3, SLC35A5, SLC35B4, SLC35D4, SLC35E1, SLC35H1, SLC37A3, SLC38A1, SLC38A2, SLC39A10, SLC39A6, SLC4A7, SLC66A2, SLC7A11, SLC7A2, SLC9A6, SLC9D1, SLCO2A1, SLFN11, SLITRK2, SLK, SLMAP, SMAD1, SMAD5, SMAD7, SMAP1, SMARCD1, SMARCD2, SMC1A, SMC2, SMC4, SMCHD1, SMG1, SMG7, SMIM13, SMNDC1, SMS, SNAI2, SNIP1, SNRNP200, SNRNP40, SNX4, SNX9, SOAT1, SOBP, SOCS4, SON, SORBS3, SORT1, SOWAHA, SOX4, SP3, SPATA2, SPDL1, SPEN, SPG21, SPIN1, SPIRE1, SPRED1, SPRING1, SPRY2, SPRYD7, SPTBN1, SPTY2D1, SREBF2, SRGN, SRP72, SRPK2, SRRM2, SRSF2, SRSF6, SRSF7, SS18L2, SSB, SSBP2, SSR3, SSX2IP, ST3GAL5, ST8SIA4, STAG2, STAM, STAT1, STAT3, STC2, STMN1, STMP1, STRBP, STRN, STT3A, STT3B, STX12, STX7, SUCO, SUDS3, SUGT1, SUMF1, SWAP70, SYNRG, SYPL1, TAAR6, TAB2, TACSTD2, TADA2B, TAF15, TAF2, TAF7, TAOK1, TARDBP, TASOR2, TBK1, TBL1XR1, TBPL1, TBX4, TCERG1, TCF21, TCF4, TCF7L2, TCL1A, TCP1, TCTN3, TEAD4, TEF, TENT4B, TES, TET3, TFB1M, TFPI, TFRC, TGFBR2, TGFBR3, TGIF2, TGOLN2, THBS1, THOC2, THUMPD1, TIAL1, TICRR, TIGD2, TIMP2, TJP1, TM4SF1, TM9SF3, TMC5, TMCC1, TMED10, TMED4, TMED8, TMEM123, TMEM127, TMEM132B, TMEM138, TMEM14A, TMEM14C, TMEM164, TMEM184C, TMEM192, TMEM245, TMEM268, TMEM39A, TMEM41A, TMEM45A, TMEM64, TMEM87B, TMEM94, TMEM9B, TMF1, TMOD3, TMPO, TMPRSS11A, TMSB4X, TMX1, TNFRSF6B, TNIP1, TNPO1, TNPO3, TNRC6A, TNRC6B, TNRC6C, TOB1, TOM1L1, TOMM20, TOMM70, TP53, TPR, TRAK1, TRIM2, TRIM21, TRIM23, TRIM33, TRIM71, TRIP12, TRMT1, TRPC4AP, TRPM7, TRRAP, TRUB1, TSC22D1, TSG101, TSHR, TSLIG3A, TSLIG3B, TSPAN5, TSPYL4, TSR1, TTC27, TTI1, TTN, TUBB, TUSC1, TWF1, TXNDC12, TXNDC15, TXNIP, UBA2, UBAP2L, UBE2B, UBE2D3, UBE2G1, UBE2I, UBE2J1, UBE2N, UBE2Q1, UBE2W, UBE2Z, UBE3A, UBE3C, UBE4A, UBN2, UBP1, UBQLN2, UBR3, UBR4, UBR5, UBXN7, UCHL1, UGCG, UGT3A1, UHMK1, ULK1, ULK4, UNKL, UQCRQ, URB1, URI1, URM1, USP1, USP14, USP18, USP24, USP28, USP33, USP34, USP38, USP53, USP6NL, USP7, USP9X, USP9Y, USPL1, UTP14A, UTP20, UTP25, VASH1, VBP1, VCL, VCPIP1, VKORC1L1, VMA21, VPS13D, VTA1, WAC, WASF1, WASL, WBP2, WDR20, WDR26, WDR33, WDR37, WDR4, WDR48, WDR82, WEE1, WIZ, WNK1, WNT16, WNT2, WNT3A, WSB1, WWC2, XIAP, XPO1, XPO6, XRN1, YAP1, YARS1, YES1, YIPF4, YIPF5, YOD1, YTHDC1, YTHDF3, YWHAB, YWHAG, YWHAH, YY1, ZBED6, ZBTB1, ZBTB11, ZBTB18, ZBTB21, ZBTB37, ZBTB4, ZBTB41, ZBTB48, ZC3H11A, ZC3H12B, ZC3H12C, ZCCHC14, ZCCHC2, ZCCHC3, ZDHHC12, ZDHHC3, ZDHHC7, ZEB2, ZFAND1, ZFAND3, ZFAND6, ZFHX4, ZFP14, ZFP30, ZFP36L1, ZFP36L2, ZFR, ZFYVE26, ZIC2, ZIC5, ZKSCAN1, ZKSCAN8, ZMIZ1, ZMYM1, ZMYM2, ZMYM6, ZMYND11, ZMYND8, ZNF10, ZNF101, ZNF106, ZNF107, ZNF12, ZNF121, ZNF124, ZNF132, ZNF134, ZNF136, ZNF14, ZNF146, ZNF148, ZNF175, ZNF180, ZNF189, ZNF197, ZNF200, ZNF217, ZNF22, ZNF227, ZNF229, ZNF232, ZNF236, ZNF239, ZNF25, ZNF253, ZNF26, ZNF260, ZNF264, ZNF267, ZNF268, ZNF273, ZNF281, ZNF30, ZNF317, ZNF32, ZNF33B, ZNF35, ZNF367, ZNF419, ZNF426, ZNF431, ZNF432, ZNF440, ZNF443, ZNF445, ZNF451, ZNF460, ZNF483, ZNF484, ZNF506, ZNF510, ZNF511, ZNF519, ZNF529, ZNF530, ZNF543, ZNF544, ZNF558, ZNF561, ZNF562, ZNF564, ZNF565, ZNF567, ZNF568, ZNF570, ZNF571, ZNF594, ZNF597, ZNF618, ZNF621, ZNF622, ZNF625, ZNF626, ZNF627, ZNF629, ZNF638, ZNF644, ZNF652, ZNF66, ZNF664, ZNF675, ZNF678, ZNF697, ZNF699, ZNF700, ZNF703, ZNF704, ZNF711, ZNF717, ZNF730, ZNF736, ZNF763, ZNF766, ZNF77, ZNF772, ZNF780A, ZNF780B, ZNF800, ZNF823, ZNF850, ZNF91, ZNF92, ZNRF2, ZSWIM6, ZYG11B
Column: oncotarget-08-96154-s004.xls-Targets-HG-IEN_vs_LG-IEN-Unnamed_15
Caption: were related to ‘microRNAs in cancer’, ‘proteoglycans in cancer’, ‘hepatitis B’ and ‘cell cycle’ (**Supplementary Table 4**)

Genes (1649): A1BG, AARS2, AASS, ABCC1, ABCC4, ABCF1, ABHD17B, ABHD18, ABHD2, ABI2, ABLIM1, ACAD8, ACADM, ACAT1, ACSS1, ACTN2, ACTN4, ACTR1A, ACTR2, ACVR1C, ACVR2B, ACYP2, ADAM10, ADAM19, ADAMTS1, ADAMTS19, ADCY6, ADD3, ADGRA3, ADGRL2, ADGRL4, ADH1B, ADIPOR2, ADNP, AEBP2, AGAP2, AGK, AGO1, AGO2, AGO3, AHI1, AHNAK, AHR, AKAP10, AKAP11, AKAP12, AKAP5, AKAP8L, AKIRIN1, AKT2, ALDH1A2, ALDH1L2, ALDH3A2, ALDH5A1, ALDOA, ALPK1, AMER2, AMOTL1, ANAPC16, ANGEL2, ANKFY1, ANKHD1, ANKRD13C, ANKRD17, ANKRD50, ANKRD52, ANPEP, ANXA11, ANXA2, AP3M1, AP3S2, AP4B1, APAF1, APEX2, APH1A, APLP2, APOBEC4, APOF, APPBP2, ARF3, ARFGAP2, ARFGEF1, ARFGEF2, ARFIP1, ARHGAP20, ARHGAP23, ARHGAP27, ARHGAP29, ARHGAP35, ARL8A, ARNT, ARPC1A, ARPP19, ARRDC3, ARSB, ARSD, ASAP1, ASF1A, ASF1B, ASH1L, ASPHD2, ASTE1, ASXL1, ASXL2, ATAD1, ATE1, ATF4, ATF7IP, ATG2B, ATG3, ATIC, ATN1, ATP11B, ATP13A3, ATP1A1, ATP5F1A, ATP5IF1, ATP5MC3, ATP6V0A1, ATR, ATXN10, ATXN7L3B, AUH, AVL9, AZI2, AZIN1, B4GALT3, B4GALT5, BAZ1B, BAZ2A, BBS12, BCAT1, BCL2, BCL2L1, BCL7B, BCL9L, BCLAF1, BCS1L, BEX3, BICD2, BLCAP, BLMH, BLOC1S2, BLTP1, BMP4, BMPR2, BNC2, BNIP2, BNIP3L, BORA, BPNT2, BRAP, BRI3BP, BRIP1, BRK1, BTAF1, BTBD1, BTG1, BTN3A2, BTN3A3, BZW2, C11orf68, C12orf76, C18orf32, C22orf39, C2orf69, C5orf15, C6orf62, C8orf33, C8orf58, CA2, CAB39L, CABLES2, CACUL1, CALM2, CAMTA1, CANX, CAP1, CAPN7, CAPRIN1, CASP3, CASP7, CATSPERB, CAVIN1, CBFA2T3, CBL, CBX5, CBX6, CCAR1, CCBE1, CCDC102A, CCDC32, CCDC6, CCDC88C, CCM2, CCNB1, CCNB2, CCND1, CCNG1, CCNI, CCNL1, CCNT2, CCSAP, CCT7, CCZ1, CD164, CD2AP, CD46, CD9, CD93, CD99, CDC20, CDC20B, CDC23, CDC25A, CDC40, CDC42BPA, CDC42BPB, CDC73, CDCA8, CDH6, CDIP1, CDK13, CDK17, CDK2, CDK6, CDK9, CDKN2B, CDS2, CEACAM1, CEACAM6, CELF1, CELF2, CELSR1, CEMIP2, CENPE, CEP104, CEP126, CEP350, CEP85, CEPT1, CFAP97, CFDP1, CFL2, CGGBP1, CHAMP1, CHD1, CHD4, CHD7, CHERP, CHML, CHPF2, CHRNA3, CHRNA5, CHST3, CHUK, CIB2, CITED2, CIZ1, CKAP2, CKAP4, CKAP5, CLASP1, CLCN3, CLDN12, CLPTM1L, CLSPN, CLTA, CLTC, CLU, CMIP, CMTM4, CNN2, CNNM2, CNOT11, CNOT12, CNOT8, COL18A1, COL4A1, COL4A2, COL6A1, COLEC12, COP1, COPA, CORO1C, COX19, COX20, CPEB3, CPEB4, CPED1, CPLANE1, CPM, CPNE3, CPOX, CPS1, CPSF4, CPSF7, CPVL, CRB1, CREBZF, CRIM1, CRIPT, CRISPLD1, CRKL, CRLF3, CRTC3, CSDE1, CSE1L, CSNK1G1, CSNK1G3, CSNK2A1, CSNK2A2, CSTF2T, CTAGE1, CTBP2, CTNNB1, CTNND1, CTR9, CTSC, CTSK, CUL1, CUL2, CUL3, CUL4A, CUTC, CXCL12, CXCL8, CYB561, CYB561D1, CYP27C1, CYP51A1, CYRIB, DAB2, DAB2IP, DAPP1, DCAF12, DCBLD1, DCBLD2, DCHS1, DCLRE1A, DCP2, DCTD, DCTN4, DDAH1, DDI2, DDX17, DDX21, DDX27, DDX28, DDX39B, DDX3X, DDX47, DDX6, DDX60L, DEDD, DEGS1, DENND11, DENR, DEPDC1, DGCR2, DHCR24, DHTKD1, DHX33, DHX57, DHX9, DIAPH1, DICER1, DIO2, DIS3, DLL1, DLX1, DMTN, DNAJA1, DNAJA2, DNAJB1, DNAJB14, DNAJC12, DNAJC16, DNAJC5, DNMBP, DNMT3A, DOCK10, DOCK9, DONSON, DOT1L, DPP7, DPY19L4, DPYSL3, DSG2, DUSP11, DUSP3, DUSP5, DYNC1I2, DYNLL1, DYRK1B, E2F1, E2F3, E2F4, E2F7, E2F8, ECH1, EEA1, EEF1A1, EEF1D, EGFR, EGLN2, EI24, EID1, EIF1AD, EIF2A, EIF3E, EIF4A1, EIF4EBP2, EIF4G2, EIF4G3, EIPR1, ELAVL1, ELF2, ELOVL5, EMC1, EML4, EMSY, ENDOD1, ENDOV, ENPP5, EP300, EPAS1, EPB41L3, EPB41L4A, EPDR1, EPHB2, EPS15, ERBB4, ERBIN, ERH, ERLIN2, ERO1A, ESR1, ETF1, ETNK1, ETV1, EWSR1, EXOSC1, EZH2, EZR, F2R, FAM120A, FAM168B, FAM222B, FAM229B, FAM234B, FAM47E-STBD1, FAM78A, FARP2, FASN, FASTKD5, FAT1, FAT3, FBN2, FBXL3, FBXO10, FBXO32, FBXO7, FBXW8, FEM1B, FERMT1, FERMT2, FGD4, FGF7, FHIP2A, FHL2, FIGN, FILIP1, FLII, FLNA, FLNC, FLVCR1, FMNL3, FNDC3B, FOSB, FOSL1, FOXJ3, FOXK1, FOXL2, FOXO3, FOXP2, FRAT2, FTH1, FUBP1, FUBP3, FURIN, FUT4, FXYD6, FYN, FZD4, FZD6, FZD7, G2E3, G3BP1, GABRG1, GALNT1, GANAB, GAPDH, GAS2L1, GASK1B, GATD1, GCLM, GDI1, GET1, GFOD1, GGA1, GGCT, GHITM, GJA1, GJB2, GLO1, GLS, GLYCTK, GLYR1, GMCL1, GNA12, GNL2, GNS, GOLGA8A, GOLGA8B, GOLM1, GORASP2, GPBP1, GPBP1L1, GPI, GPM6B, GPR180, GPR37, GPR88, GPRASP1, GPSM1, GRB7, GREB1, GREM1, GRK2, GSPT1, GTF2I, GTSE1, GUCY1A1, GUF1, GULP1, GXYLT1, GZF1, H2AC11, H3-3B, H4C1, H4C11, H4C12, H4C13, H4C14, H4C15, H4C16, H4C2, H4C3, H4C4, H4C5, H4C6, H4C8, H4C9, HACL1, HACL2, HAPSTR1, HAS2, HBS1L, HCCS, HDAC7, HDDC2, HDHD3, HDLBP, HEBP1, HECTD1, HECTD3, HEG1, HELZ2, HERC3, HES1, HHIP, HIC1, HIF1A, HIF1AN, HILPDA, HIPK2, HK1, HLA-A, HLA-B, HLA-C, HLA-E, HMGA2, HMGB1, HMGB2, HMGCS1, HMGXB4, HMMR, HNF4G, HNRNPA2B1, HNRNPD, HNRNPK, HNRNPL, HNRNPM, HNRNPR, HNRNPU, HNRNPUL1, HOOK3, HOXA1, HOXA3, HOXB5, HOXD10, HOXD13, HRG, HS6ST2, HSP90AB1, HSP90B1, HSPA4L, HSPA8, HSPD1, HTR2C, HTT, HUNK, HUWE1, ICA1L, ICMT, IDS, IFI30, IFI6, IFIT2, IFNAR2, IFT38, IFT52, IL10RB, IL12B, IL17RA, IL21R, IL38, IL6R, IL6ST, ILDR1, ILF2, IMPA1, IMPDH2, INPP4A, INPP5A, INSIG1, INSIG2, INTS11, INTS14, INTS7, IPO5, IPPK, IQGAP1, IRAK1, IREB2, IRF2BP2, ITFG1, ITGA6, ITGB1, ITPR1, ITPR2, ITPR3, JAK1, JCAD, JMJD6, KALRN, KANSL1, KBTBD2, KBTBD8, KCNK3, KCNK5, KCNMA1, KCTD12, KDM1A, KDM5A, KDM5B, KDM5C, KDR, KEAP1, KHNYN, KHSRP, KIAA0040, KIF13B, KIF21A, KIF21B, KIF5B, KIFBP, KIRREL1, KIZ, KLF10, KLF3, KLHL11, KLHL15, KLHL2, KLHL28, KLHL42, KLHL9, KMT2A, KMT2C, KMT2D, KMT5A, KMT5B, KPNA1, KPNA4, KPNB1, KRIT1, LAMC1, LAMC2, LAMP1, LAMTOR1, LARP4, LARP4B, LARS2, LASP1, LATS1, LBR, LCOR, LDAH, LEMD3, LEPROT, LGALSL, LHFPL2, LHX4, LIFR, LIG3, LIMA1, LIMK2, LIN54, LINGO1, LMAN1, LMBRD2, LMLN, LMNB1, LMNB2, LMO7, LPAR1, LPIN2, LPP, LRBA, LRIG1, LRRC47, LRRC58, LRRC8A, LRRC8B, LSM3, LTBP3, LUC7L3, LUZP1, LY75, LYSMD3, LZTFL1, MACF1, MACROD2, MAD2L1BP, MAF1, MAGEA8, MAGED1, MAK16, MAML1, MAN1B1, MAP1B, MAP2K5, MAP3K1, MAP3K11, MAP3K14, MAP3K2, MAP3K20, MAP3K9, MAP4, MAP4K4, MAPK1, MAPK1IP1L, MAPK9, MARCKS, MARCKSL1, MAT2A, MATR3, MAVS, MBNL1, MCFD2, MCL1, MCM3, MCM4, MCM7, MDK, MDM2, MECOM, MED13L, MED4, MEGF9, MEIS1, MEIS2, MEMO1, MESD, MESP1, MET, METAP2, MEX3C, MFAP5, MGA, MGAT2, MGP, MIA2, MID1IP1, MIDEAS, MIDN, MIEF1, MIEF2, MIGA1, MINDY2, MIS18A, MKLN1, MLH3, MLLT6, MMP2, MMP9, MOB1A, MOGS, MPDZ, MPV17, MRPL37, MRPL58, MRPS35, MRS2, MS4A1, MSH6, MSI2, MSMO1, MSRA, MT-CO1, MT1G, MT1H, MT1X, MT2A, MTCL1, MTCL2, MTF2, MTHFD2, MTHFS, MTMR12, MTMR2, MTMR4, MTMR7, MTUS1, MXD1, MXRA7, MYC, MYD88, MYH9, MYL12A, MYL12B, MYLK4, MYO5B, MYO5C, MYO9A, N4BP1, N4BP2L1, NAA38, NAA50, NACC1, NACC2, NAP1L1, NAPEPLD, NCBP1, NCK1, NCKAP1, NCOA1, NCOA2, NCOA3, NCOA6, NCSTN, NDRG4, NDUFA2, NDUFA3, NDUFA8, NDUFAF8, NDUFV1, NEB, NEDD4, NEFL, NEGR1, NEK6, NEK7, NF1, NFATC3, NFE2L1, NFE2L2, NFE2L3, NFIB, NGRN, NHERF1, NIN, NISCH, NKAIN2, NKX2-1, NKX3-2, NME1, NMT1, NNT, NOC4L, NOL11, NOL4, NOL4L, NONO, NOP56, NOTCH1, NOTCH2, NPHP3, NPM1, NR2C2, NR6A1, NRDC, NRGN, NRXN3, NSD1, NT5DC3, NT5E, NTS, NUAK1, NUAK2, NUCB1, NUCKS1, NUDT3, NUFIP2, NUP133, NUP188, NUP210, NUP43, NUP50, NUP58, NUP98, NXN, OAZ2, OPA1, OR7C2, ORMDL1, OSBPL8, OSTM1, OTUB1, OTUD4, OXCT1, P2RY10, PABIR2, PAK2, PAK6, PALM2AKAP2, PALS1, PANK2, PANK3, PAPOLA, PAQR9, PARD6B, PARL, PARP14, PAXBP1, PBRM1, PCBP1, PCBP2, PCDH1, PCDH10, PCDH7, PCDHA9, PCF11, PCK2, PCMTD2, PCNX1, PDCD6IP, PDE7A, PDIA4, PDIA6, PDK4, PDLIM5, PDP2, PDPK1, PDPR, PEAK1, PEBP1, PECAM1, PFKP, PGAP1, PGM2L1, PHF10, PHF13, PHF19, PHF20, PHIP, PI4KB, PIK3C2A, PIK3R3, PINLYP, PIP4K2A, PIP4K2B, PJA2, PKDCC, PKIA, PKNOX1, PKP4, PLAGL2, PLAU, PLCB4, PLEKHA2, PLEKHB2, PLEKHF2, PLK1, PLOD1, PLXNA4, PMAIP1, PNMA1, PNMA8A, PNN, PNP, PNRC1, PNRC2, POGZ, POLQ, POLR1B, POLR2A, POLR2M, POM121, POM121C, POMK, POU3F3, POU5F1B, PPA1, PPARA, PPARGC1B, PPAT, PPIF, PPM1A, PPP1CB, PPP1CC, PPP1R12A, PPP2R5C, PPP4R3B, PPP6R1, PPT1, PRAP1, PRDX1, PRDX3, PRDX4, PRKAA1, PRKACB, PRKAR1A, PRKCA, PRKCB, PRKCSH, PRKD3, PRLR, PROK2, PROSER1, PRPF6, PRPF8, PRR14L, PRSS12, PRSS23, PRSS35, PRTG, PRXL2C, PSAP, PSEN1, PSMD14, PSME1, PTAR1, PTDSS1, PTEN, PTGR2, PTGS1, PTK2B, PTP4A2, PTPRJ, PTX3, PUM1, PUM2, PURB, PXDN, PYCR1, PYGB, QSER1, QSOX2, RAB14, RAB21, RAB2B, RAB32, RAB35, RAB3C, RAB3IP, RAB5B, RAB8B, RACK1, RAD21, RAD51, RAF1, RAI14, RALB, RALGAPA2, RAP2C, RAPH1, RASSF2, RASSF3, RB1, RBM12, RBM12B, RBM17, RBM18, RBM22, RBM26, RBPMS2, RC3H1, RC3H2, RCBTB1, RCHY1, RCN1, RCOR1, RDX, REEP1, REEP5, REL, RETREG3, REXO4, RFX7, RGS8, RHOB, RIC8A, RIC8B, RIDA, RMND5A, RNF11, RNF138, RNF167, RNF19A, RNF38, RNF4, RO60, RPIA, RPL17, RPL17-C18orf32, RPL19, RPL22, RPL23A, RPL31, RPL38, RPL7L1, RPN2, RPRD2, RPS15A, RPS27A, RRAGC, RRAGD, RRAS2, RRM2, RSF1, RTCB, RTF1, RTN4, RUFY2, RUVBL1, RYBP, S100PBP, S1PR5, SACK1G, SACS, SAMD4A, SAMD9, SAMTOR, SARAF, SATB1, SATB2, SBF1, SBF2, SBNO1, SCAF4, SCG5, SDE2, SDF2L1, SDHAF2, SDHD, SEC23A, SEC23B, SEC24A, SEC24B, SEC24C, SEC61A1, SELPLG, SEMA3C, SEMA4B, SEMA6D, SERINC1, SERPINE2, SERTM1, SESN2, SESN3, SETD1B, SETD2, SFRP4, SGK1, SGK3, SH3YL1, SHANK2, SHROOM2, SIAH1, SIGLEC1, SIPA1L1, SIPA1L3, SIX1, SIX4, SKA2, SLA, SLC16A1, SLC16A6, SLC16A9, SLC19A1, SLC1A1, SLC20A1, SLC25A1, SLC25A24, SLC25A36, SLC25A5, SLC26A11, SLC29A1, SLC30A1, SLC35E1, SLC38A1, SLC38A2, SLC39A9, SLC43A2, SLC45A1, SLC4A7, SLC5A3, SLC6A15, SLC7A1, SLC7A2, SLC7A6OS, SLC9A1, SLC9A6, SLFN11, SLFN5, SLTM, SMAD1, SMAD3, SMAD4, SMAD5, SMARCC1, SMC1A, SMCO4, SMIM13, SMIM3, SMS, SMYD5, SNAP23, SNCA, SNRK, SNRNP200, SNRPC, SNTB2, SNU13, SNUPN, SNX13, SNX14, SNX18, SNX24, SNX8, SOCS6, SORBS2, SORCS2, SORT1, SOS1, SP1, SPART, SPATA13, SPATS2, SPDYA, SPECC1L, SPICE1, SPOCK1, SPOPL, SPRED2, SPRY2, SPTBN1, SPTY2D1, SQOR, SRC, SRPX, SRRM2, SRSF1, SRSF3, SRSF7, SSH1, SSH2, SSR3, SSRP1, ST3GAL5, ST7, ST8SIA4, STAM2, STARD7, STAT3, STAT5B, STIP1, STK11IP, STK24, STK35, STK38L, STK4, STRN3, STRN4, STT3B, STX12, STX16, STX17, STX6, SUCO, SULF2, SUPT16H, SUPT7L, SYDE2, SYMPK, SYNPO2, SYNRG, SYT4, TAB2, TAB3, TADA1, TADA2A, TAF11, TAF9B, TANC1, TANK, TAOK1, TARDBP, TASOR2, TBC1D14, TBC1D9, TCF20, TCF25, TCP1, TDRP, TENT4B, TENT5C, TERF2, TES, TET2, TET3, TEX15, TFAM, TFIP11, TFPI2, TFRC, TGFBR2, TGFBR3, TGIF1, TGM2, THAP12, THAP6, THBS1, THOC7, TICAM2, TICRR, TIMM17A, TIMP2, TIPARP, TIPRL, TJP1, TJP2, TLN2, TLNRD1, TM9SF3, TMED2, TMED5, TMEM101, TMEM150C, TMEM170A, TMEM181, TMEM245, TMEM255B, TMEM50A, TMEM64, TMEM70, TMEM87B, TMPO, TNFAIP3, TNFAIP6, TNFRSF10B, TNFRSF25, TNFSF4, TNKS, TNPO1, TNRC6A, TNRC6B, TNRC6C, TNXB, TOB2, TOMM22, TOMM70, TOP1, TOP2A, TOP2B, TOR1AIP1, TOR1AIP2, TOX, TOX4, TP53BP1, TPCN1, TPRA1, TRAF5, TRAPPC2, TRAPPC3, TRIB1, TRIM10, TRIM25, TRIM28, TRIM32, TRIM36, TRIM59, TRIO, TRIP11, TRMO, TRMT10C, TRPC3, TSC1, TSHZ3, TSLIG3B, TSNAX, TSPYL4, TSR1, TTC3, TTC4, TTC7B, TTC9, TTN, TUBB4B, TULP3, TUSC2, TUT4, TXNIP, TXNRD1, U2SURP, UBAP2L, UBB, UBE2D1, UBE2D3, UBE2E2, UBE2M, UBE2R2, UBE2V2, UBE3A, UBL3, UBN2, UBR3, UBR4, UBR5, UBTD2, UFD1, UGP2, UHMK1, ULK1, UNC13B, UNC45A, UPF2, UQCR10, UQCRC2, UQCRH, UQCRQ, USO1, USP28, USP31, USP37, USP46, USP49, USP5, USP53, USP9X, UTP18, UTP25, VAMP4, VARS1, VAT1, VCAN, VCPKMT, VEGFA, VEZF1, VHL, VKORC1L1, VLDLR, VMP1, VPS13C, VPS29, VPS35, VRK3, VTI1B, WASF2, WBP2, WDFY1, WDR3, WDR35, WDR54, WDR7, WEE1, WIPF1, WNK1, WSB2, WSCD1, WWC2, WWP2, XIAP, XK, XPNPEP1, XPO1, XRCC5, YEATS2, YES1, YKT6, YLPM1, YOD1, YTHDC2, YTHDF1, YWHAE, YWHAG, YWHAQ, ZBED4, ZBED5, ZBTB25, ZBTB33, ZBTB34, ZBTB38, ZBTB39, ZBTB44, ZBTB49, ZC3H11A, ZC3H8, ZCCHC12, ZCCHC2, ZDHHC16, ZDHHC17, ZDHHC2, ZFAT, ZFHX4, ZFP1, ZFP37, ZFP69, ZIC1, ZIC5, ZKSCAN1, ZMAT2, ZMYM2, ZMYND11, ZNF100, ZNF107, ZNF114, ZNF117, ZNF121, ZNF136, ZNF138, ZNF141, ZNF148, ZNF189, ZNF195, ZNF208, ZNF217, ZNF224, ZNF230, ZNF24, ZNF253, ZNF254, ZNF257, ZNF26, ZNF263, ZNF267, ZNF268, ZNF273, ZNF275, ZNF28, ZNF281, ZNF292, ZNF30, ZNF319, ZNF326, ZNF329, ZNF354A, ZNF419, ZNF420, ZNF423, ZNF429, ZNF43, ZNF430, ZNF431, ZNF441, ZNF451, ZNF460, ZNF468, ZNF473, ZNF480, ZNF483, ZNF493, ZNF506, ZNF507, ZNF518A, ZNF518B, ZNF521, ZNF529, ZNF544, ZNF546, ZNF550, ZNF568, ZNF585A, ZNF594, ZNF595, ZNF606, ZNF609, ZNF615, ZNF622, ZNF623, ZNF626, ZNF627, ZNF638, ZNF652, ZNF66, ZNF665, ZNF669, ZNF675, ZNF676, ZNF678, ZNF680, ZNF681, ZNF682, ZNF708, ZNF71, ZNF711, ZNF714, ZNF721, ZNF724, ZNF729, ZNF732, ZNF737, ZNF761, ZNF765, ZNF77, ZNF776, ZNF792, ZNF85, ZNF91, ZNF92, ZNF98, ZNF99, ZNFX1, ZSCAN18, ZSCAN29, ZSCAN31, ZZEF1
Column: oncotarget-08-96154-s004.xls-Targets-HG-IEN_vs_LG-IEN-Unnamed_16; oncotarget-08-96154-s004.xls-Targets-HG-IEN_vs_NM-Unnamed_22
Caption: were related to ‘microRNAs in cancer’, ‘proteoglycans in cancer’, ‘hepatitis B’ and ‘cell cycle’ (**Supplementary Table 4**)

Paper: PMC5707088 (part 7 of 17)
